Gene lists read by software from the paper's tables and supplementary files (Rummagene). Names were converted to human gene symbols, whatever the organism studied; row order is not kept.

Genes (48): AKR1B10, APELA, BTC, CCL18, CCL22, CCR7, CD1B, CH25H, COL6A5, COL6A6, CXCL1, CXCL10, ELOVL3, FOSL1, GPR15LG, GZMB, HSD11B1, IGFL1, IL26, IL36G, IL37, KRT16, KRT79, LCE3D, LTF, MMP1, MMP12, OASL, PCSK1, PI3, PM20D1, PRSS53, S100A12, S100A7A, S100A8, S100A9, SELE, SELL, SERPINB3, SERPINB4, SPRR1A, SPRR2B, TCN1, THRSP, TLCD4, TMPRSS4, WIF1, ZBTB16
Column: medscimonit-25-4353.nxml--Unnamed_0
Caption: 51 genes with significant differences between lesional skin and non-lesional (|log FC|>1, P-value <0.05)SERPINB4MMP1SERPINB3S100A9MMP12AKR1B10S100A12GZMBKRT16IGFL1S100A7ACXCL1C10orf99PI3SELES100A8LINC01215TMPRSS4COL6A5COL6A6SPRR2BTCN1CD1BLCE3DOASLCCL18IL36GFOSL1APELACTA-384D8.35SELLCXCL10CH25HPCSK1SPRR2CIL26CCR7SPRR1ALTFCCL22PRSS53IL37TMEM56ZBTB16KRT79ELOVL3HSD11B1WIF1THRSPBTCPM20D1

Paper: PMC6582687
